Paper: PMC11667520
Source: Rummagene, which extracts columns of genes from supplementary tables. Genes are given as human symbols even where the study used another organism, and not in the table's order.

Column: ALZ-20-8429-s002.docx-2-Table_S3_Taqman_primers_used_for_quantitative_PCR
Genes (12): MT-ND1, NDUFB8, PPARGC1A, APOE, SNCA, MAPT, MT-CO1, COX10, MT-CO2, ACTB, MT-ND3, APP
